Source: Rummagene, which extracts columns of genes from supplementary tables. Genes are given as human symbols even where the study used another organism, and not in the table's order.

Genes (15): ATF2 BCL11B BMF EZH2 HOXA3 IFIH1 IRF1 IRF2 MMP16 MYBL1 NEK6 PTEN SMARCA5 YAP1 ZMYND11
Column: 57_7.nxml--Targets
Caption: and TANK (TNF receptor-associated factor family member-associated NF-κB activator) in response to IBDV infection (**Table 1**)  Validated targets of miRNA relevant to the immunity of chickensSOCS1, TANKSOCS5, the specific sequence of IBDV segment ASOCS6, the specific sequence of IBDV segment BVP1 of IBDV genomeIRF2p53chMDA5ATF2NEK6MYBL1HOXA3BCL11BLTBP1, hnRNPABGPM6B, RREB1, c-Myb, MAP3-K7IP2, PU.1, C/EBPPB1 of H5N1 and RIG-I of hostPB2 of H1N1YAP1BMFALV-J genomeIRF1MDA5EZH2SMARCA5ZMYND11PTENMMP16AvBD-11

Paper: PMC7063076
